Paper: PMC5284736
Source: Rummagene, which extracts columns of genes from supplementary tables. Genes are given as human symbols even where the study used another organism, and not in the table's order.

Column: v1.xml-Table_1-Targets; v1.xml-Table_2-Target_Genes
Genes (5): HDAC1, HDAC2, HDAC3, HDAC4, HDAC6
